Paper: PMC3297116
Source: Rummagene, which extracts columns of genes from supplementary tables. Genes are given as human symbols even where the study used another organism, and not in the table's order.

Column: v1.xml-Table_1-Gene_s
Genes (6): FURIN LDLR MIA3 MRAS PHACTR3 WDR33
